Gene lists read by software from the paper's tables and supplementary files (Rummagene). Names were converted to human gene symbols, whatever the organism studied; row order is not kept.

Genes (24): ALX4, AMZ1, ANKHD1, AP2A1, ASGR1, B4GALT1, CCL3L1, CCR2, CFP, DBNL, DIS3, DYSF, GRM1, HELZ2, HGS, MPP1, NOXA1, OSM, PAPOLG, RETNLB, RMI1, RSRP1, ZNF419, ZNF546
Column: 1471-2407-13-178.nxml--Evaluation
Caption: Normalized RT-qPCR expression values of these 1**3**  Gene names and functions of the 13 genes with mean log2 expression fold changes (A) and six proteins with mean log2 abundance values in controls, FIGO I/II patients, and FIGO III/IV patients (B)Gene symbolAP2A1B4GALT1C1orf63CCR2CFPDIS3NEAT1NOXA1OSMPAPOLGPRIC285ZNF419BC037918Control8.864.703.833.923.8410.94

Genes (11): AP2A1, B4GALT1, CCR2, CFP, DIS3, HELZ2, NOXA1, OSM, PAPOLG, RSRP1, ZNF419
Column: 1471-2407-13-178.nxml--Unnamed_1

Paper: PMC3639192
